Paper: PMC7502080
Source: Rummagene, which extracts columns of genes from supplementary tables. Genes are given as human symbols even where the study used another organism, and not in the table's order.

Column: 41419_2020_2973_MOESM8_ESM.xlsx-Sheet1-Supplementary_Table_S2_Differentially_expressed_genes_of_PCa_and_paracancerous_tissues_response_to_ADT_Post_ADT_vs_Pre_ADT
Caption: total of 2093 differentially expressed genes (DEGs) (1440 upregulated and 653 downregulated; Supplementary Table **S2**)  Supplementary Table S2
Genes (1737): TAGLN2 ZNF626 OTOG SOSTDC1 CLDN1 FSCN1 DNAH7 FGD3 ERI2 ETS2 FOXC1 PASK KLF6 TPO PER2 SPN PLK3 IER3 SDC4 PIGW TBC1D2 MFAP2 FCRL2 SPON1 SLC5A5 FLVCR2 FMNL1 PPP1R9A MAP3K8 REN KIT GALNT5 ENG PPP1R15A GALNT9 KRT14 PGGHG CLIC2 BIN2 HACD2 NLGN4X CYP2J2 FBXO16 IL18RAP RHBDF2 ELOVL7 FGFBP1 INSL3 NSUN6 CACNA1F EFNA5 KRT17 SDR16C5 RELT PLLP TGFBI NDST3 RND3 CCL4L2 PLTP ATP8A2 CDK18 NALF2 CNN2 TENT5C ERBB3 ICA1 GLUD1 C19orf38 SV2A F10 FCAR ETS1 GGTA1 RLN2 DBI APOL1 DNAH5 LHFPL6 PRDX4 CD8A TMEM176A CD84 RIPOR2 FAM221A RIPK2 IFI16 HR CAPG FAM107A SLAMF8 FXYD5 LST1 AIM2 APOE APOD NEDD9 LZTS1 MCMDC2 SLC27A2 ZNF697 GPRC5A HEBP2 ERF EDN2 SLC34A2 DEFB1 VCAM1 LTBP2 DEUP1 CRYBG2 KRT32 ADD2 NPC2 GJB3 M1AP CPEB3 ALDH6A1 CFD C2orf72 AGAP2 MMP12 NR4A2 LXN CCN1 HLA-DOB BDKRB2 HRNR TMEM63C MVP ESRP1 TTK KLHL6 FERMT3 AGT CEACAM6 TXNDC16 CD86 HLA-A HYLS1 SLC38A3 NRROS PROK2 C4B PATE4 ANXA8L1 CCL3 FLI1 FOXO1 KCP LRRC18 ZNF841 STAB2 VWA7 PDCD1 SLA FLT3 PHLDA1 LAIR1 TREM1 ITGA10 STYK1 CHST11 ODC1 PRRX2 ZBP1 IL10RA CTSC JUN SLFN13 SRSF6 FCRL3 BNIP3 MSN GRPR CARD6 TMPRSS3 CD19 WDR86 CYP21A2 CCNB3 NAAA PEAR1 IGFBP3 CANT1 RAB27B MMP10 HSPA1A GADD45B NPTX1 EMP1 MCCC2 HLA-DOA A4GALT CIITA DOP1B SORD CFAP44 FHL2 SLC9A2 RDH11 IRF4 ZBED11 SLC26A9 DCSTAMP SLAMF6 FUT3 CD72 PEX5L RWDD2A USP2 TBC1D30 CD1E C1QA NOS2 FLG2 F2 ZNF813 TRIM31 ATP6V1E2 TRPV5 GMFG C1QC PTPN22 PDZD9 NPY4R ZNF563 CCNG2 ITPRIPL1 SPRY1 ELOVL2 BFSP2 PNKD COL8A1 CYP4F22 C9orf152 RADX GVQW3 PADI4 EML6 FPR1 ISLR SEMA7A ZNF652 CLSTN3 DHRS7 HOXD11 CRABP2 CSF1R GIPR DNASE1L3 TMEM119 NFAM1 FCGR3B P2RX7 FOXA2 CCL18 CYTIP ELF4 ANXA2 ID2 SOX6 ACRV1 NFATC2 DPEP2 CDH2 FAM174B OSM RHEX CNR1 FAS CYBB LENG9 CRYBG1 KRT18 ENPEP ABTB2 HGF SOX18 VGLL1 CARD11 KSR1 HSPA4L CD53 MS4A6A MAGED4 FGD2 MACC1 TGM2 PMEPA1 SORL1 MIA3 INPP5D COX16 POU2AF3 SERPINF1 ATF3 MICB APOLD1 THBS2 SNX25 AMACR ANTXR1 CD48 ID3 A2M TESK2 TRPM2 MEFV LYZ AFF3 RAC2 DNAH14 FIBIN VNN2 SHROOM4 MMP2 ERVMER34-1 PATE2 TTC24 NKD2 CXCL2 KLF9 SFRP2 CPNE4 CDH19 CPA3 GM2A LTK CDC42EP1 DUOX1 CATSPER1 IL15RA CADM2 PHF8 TRPV2 H2AJ SERPINB8 VAV3 PRDM1 PLBD1 XCL1 GPR183 ALDH3A1 GLIPR1 ZBTB10 CFTR SLC35F2 APBB1IP DEPDC1 CDK1 TMTC2 EBF1 CCDC88B ZP1 TENM1 LCN2 KLF10 PI3 FHL3 CP ELMO1 ARHGEF19 UTS2 GCNT1 SSC5D WDR93 ZNF223 WDR5B EPCAM CFAP53 LOC102724971 SLC11A1 DNM1 PM20D2 SH2D2A TGFBR2 GMIP ANXA1 MECOM VSIR NKG7 RABEP2 STRA6 PLXNC1 F3 NCF2 ZNF682 TNFAIP3 COL8A2 TAGAP COL17A1 CD300LF HSF2BP MRPS33 HOXD9 PDIA5 BMAL2 MAFB NPM2 CARMIL2 CYP2S1 TRPC4 SPATA31G1 CD40 SLC25A33 DPYSL2 KLK15 GLRX2 ECEL1 MRC1 CXCR1 CPA5 COL18A1 NUDT8 SSTR2 SLC30A4 MNDA IL1R2 CD14 LAMB3 CST7 PODN BANK1 DUSP2 KLF4 GPRC5B ABLIM2 RGS1 SEC61G CCL3L1 RASSF5 DMKN TULP2 WWC1 CCL2 HMG20B TMEM156 GNE RHCG SLC4A8 GSDMC HTR7 JAML MYOM3 MFNG PSTPIP1 RASD2 RIMKLA DEFB132 CD244 LRRC9 RAB27A ITLN1 AIF1 ADHFE1 MUC4 TRABD2B MAP4K1 LUM PDGFRL LEPR GAS7 OR51G1 PTPRH CD1B CHRD CD248 OR52R1 TSPAN4 ENTPD5 EHD3 SERPINB1 TAMALIN FCRL5 ATP8A1 ADCY8 LEAP2 TMEM87B LPAR1 P2RX5 CD33 CD6 NR4A3 CEP15 ABCC4 GCNT2 PRELP ORM2 POU2AF1 HES1 VNN1 KIRREL3 ZNF831 ADAMTS14 S100A16 PLEKHH1 THEMIS2 AHR IL7R CAPN14 SLC39A10 DEPP1 APOC1 SHH STARD3NL PDGFRA SIGLEC8 ABCB1 SGK1 CCL4 SERPINB9 VIM PLCG2 CRISPLD2 SMIM10L1 MLKL EDN1 FADS2 CLGN STEAP1 UNC5B PHYHIP MANF TSPAN13 CFH CPA4 EBI3 CPA6 SPATA13 PLCZ1 ZNF385A PTGS2 TMEM126A IL1RN CPXM1 NLN PP2D1 IRF8 DUSP6 ZNF695 ARG2 FCER1G IPCEF1 ARHGAP30 ADCY3 GFRA2 LAIR2 FCRLA ZBTB18 BTK MME ZNF649 LYSET CD96 ABRA ARID5A HSPA1B CSF2RB ADI1 IL33R KLF2 IER5 LILRB4 IRAG2 MMP21 IL2RB ZNF229 HS6ST2 RBFOX1 MS4A4A SIM2 CAPN12 NNMT PON1 BHLHA15 ARHGAP45 PNPLA3 CRLF1 KLK7 TREM2 NCOR2 TRIM29 CBS MS4A7 KIF21B SPATA17 MMP17 MAP3K14 FRZB U2AF1L4 BCL11B HSPA6 CDH23 SERPINB5 TMEM192 HCK STK17B BPIFB1 ABI3 C1orf146 TFCP2L1 PTPN7 ATOH8 MT1X SLC12A3 TXNDC17 ASTL CLDN8 BICD1 SCUBE1 PBX4 HLA-E MYRIP FASTKD1 ZNF614 EFEMP1 ENTHD1 H3C11 CD27 C3AR1 LDLRAD4 WWP1 PTPRE UMPS MAOA LEFTY2 ITK NR4A1 MRC2 ETNK2 RAPGEF3 CYP24A1 COX7A2 SH3PXD2B GATA3 KLF5 ALDH3B1 SLC26A3 DKK1 TMEM37 FABP5 TPRG1 DOCK10 ACADL SLC39A6 GPC3 ERG SERPINE1 EPHA2 NLRP3 COL6A6 ERN2 LOXL3 ZNF547 CFB RNASE6 PAPSS2 OR10H1 AK4 TSC22D3 DUSP5 DNAJB1 CMTM7 SPOCK2 DOK2 DUOX2 PIK3IP1 RNF166 TRMT10A HBA1 WDFY4 ZFP36L2 TCAIM BNC1 ALDH3B2 SLC8A3 SLCO2A1 CFAP57 TCIM PNRC1 VCAN MSR1 NEFM RCAN1 TF KLRC2 CLEC4E TSPAN11 SCML4 CDH11 SMR3B TIMP1 TNFRSF1B MUC1 KRT23 SMAD7 SLC7A5 MELTF CHODL ACSF2 DNAJC19 FECH SNX20 RHBDL3 PALD1 CR1 PGF MCL1 ZFP36 VSIG4 PBK TGM5 STMN3 LRP2 EVA1C CORO1A BMP7 BHLHE41 SERPING1 ALOX15B SIRPG SLC4A4 CSF3R POLN NCF4 IGF2BP2 LAMC2 GABRP PER1 LMNA RGS18 ANKRD18A KCNAB2 BAG3 STAT4 SEMA4G SLC22A12 MT1A SLC40A1 FPR2 SH3KBP1 XPOT SAMSN1 E2F5 JUNB TMEM178B RARRES1 MOAP1 RAG1 MYO1F NANS ALCAM PLPP3 ZAN RORB HSD17B13 NCKAP1L STX11 MUC16 CD83 LDHAL6A MGP ERVH48-1 CCNE2 SCIMP EPHA6 SNAP25 SLCO3A1 FOS ADRA2C GPSM3 PLAT TNFRSF10D P2RX6 CTLA4 LCK DOC2B ZNF772 KLRD1 IFITM2 GPT2 ITGAD YIPF1 ABAT PLEK SLAMF7 PODNL1 PAQR8 PTPRC WFDC12 PPM1H ISYNA1 TMEM135 HHATL WAS TNFAIP2 CYP4A11 TRIM63 CCR4 GPR84 TRPM8 FAM135A LCP2 PXDC1 GGPS1 EFHD1 UQCC3 CLIC5 ZNF350 ST3GAL5 CTSK SCNN1A CHGB C16orf89 RNF122 CCR2 ELK3 TIMP4 TNNI1 FAM111A MPEG1 CD79A KNSTRN RNASE1 BGN CD300A MAFF FAM151B SLC1A3 GABRB3 CEACAM20 JAKMIP2 NDNF BCL2A1 RELN EAF2 ROBO1 CXCL1 SLC13A3 LYPLA1 DMBT1 EXTL2 SLCO4A1 WNT6 FUOM BCL6 LGALS9B SLFN11 GJB4 CDH13 SMIM3 PATE3 ST8SIA5 C2CD4B DUSP1 OPN1SW SEL1L HLA-DMB MMP7 INAVA NCF1 CDH3 IL12RB1 TM7SF2 SLC45A3 ADAMTS4 CIROP RND1 TCAP ORC5 ADGRE2 S1PR1 CCDC110 FOSL1 OSBPL3 ISM1 GALNT7 SLC16A8 LAX1 RCN3 SIGLEC10 SLC22A1 TMSB4X TMSB15A NTN1 CR2 GGT5 DIP2A CYP4Z1 KANK3 MUC12 ZFP36L1 IQANK1 ARSG NTNG2 ARHGDIB FIBCD1 GFI1 TNS4 RGCC SPHKAP GNPNAT1 VDR PDPN FOLR1 KRT6B STK10 TRIM68 PRKCQ NTN4 FBXO2 MON1B DBF4 DBT RILPL2 ERGIC1 ADAM22 TFF3 SIK1 ID1 PTGER1 IQSEC3 GLYATL1B CPT1C HUNK LAMC3 SELPLG TRPV4 CHIT1 KLK5 CISD2 MMP9 VAV1 CCL22 B3GNT3 MS4A1 BEGAIN FUT6 CLDN16 ADGRF1 RPP40 FYN ADA2 AEBP1 KIF5C SLC25A16 ZNF737 STOM DHTKD1 RASAL1 DUSP8 ACAN TNFRSF18 FGF10 CNTNAP1 MYH7B EXOC6 ITGB2 GAB3 SLC15A2 RTL1 BIRC3 GPNMB SEC14L2 BRINP3 MED12L FUT4 OR13G1 HRH1 ABCC9 SLC7A7 C1QTNF1 TMEM71 CD300C FYB1 P2RY8 H1-6 DSG3 ATP11B EOMES S100A9 SLC2A14 ALG2 MMP19 CSF3 TMCC2 CMTM4 FGF8 XIRP1 SP6 EPSTI1 BLK QPRT ZNF253 SULT1B1 TMEM163 ELOVL3 ITGAM IFI27L2 SLCO2B1 JAK3 CCDC141 SLC45A2 ARRB2 FGR ASPM MLC1 MALT1 MYL3 GRAP2 SERPINB3 RAB6D CHAD NPFFR1 FOXC2 OVCH2 CD4 ANKRD2 SMS PAPPA2 LRRIQ1 JUND ZBTB7C CDK5R1 KRT7 BDKRB1 TDO2 PGCKA1 NTRK2 ESRP2 CHRM1 PABPC1L2A APOBR OLFML2B ZNF850 ABCA1 SELL OBSCN ST8SIA6 SERPINB13 LEF1 NGF BMP3 AFF2 SPSB1 OLFM4 ATP1B1 ASGR2 TSPAN32 PTPRU PGM3 ZNF30 GPRIN3 RYR2 GALNT14 FZD10 HLA-F PLXND1 MUSK COL14A1 PADI2 PFKFB1 PCOLCE HMMR KRT15 EPHX3 DLL1 PRRX1 SCD PLCB2 PGR TMEM51 NTAQ1 SLC15A3 TMPRSS2 DKK2 PLA2G2D STX19 LPL CD74 TBX19 TCERG1L SPI1 NFIL3 TNNC1 KCNK2 TIAM1 JCHAIN C5AR1 LSP1 MRPL15 PDLIM5 ZNF610 PLAU SUSD2 TEX48 IKZF1 FCGRT ST3GAL1 STING1 STAC2 CD37 WIPF1 BCAT1 MIOS ZNF432 DMXL1 CAPN13 SNAI1 EQTN MEI1 LMOD2 CMKLR1 SNAI2 EGF ZNF613 KCTD12 TLR2 ISM2 SAMHD1 SLC47A1 PRF1 COL7A1 GPR137B TTYH2 NUGGC TLCD1 CLCA4 CCL19 LIF NWD2 SLC7A14 MXRA5 RGS4 CAMKK2 GADD45A B3GNT7 NPTX2 ANKRD1 FCGR2A ZCCHC12 LRP1 MYRFL SCGB3A1 EPHB2 CREB5 NEK3 EMID1 TMEM176B IL23R KRT5 TUBB1 MFAP4 TMEM255A APOBEC3A MFAP5 CLEC3A SHLD2 CTSB CAMK1D PKD1L3 FAM111B SERPINA1 IFITM3 ENTREP1 COL2A1 CFAP90 OXSM SCAND3 MPC2 TCN2 SLC33A1 RBP4 CACNA1I CGB7 CCDC33 HTRA4 CXCR2 CSRNP1 SVEP1 SIGLEC7 ZNF443 PPARG H3C8 ADGRB1 DSC2 NPHS2 MINAR1 BHLHE40 RPL22L1 TMEM200A AVPI1 ARAP3 S100A2 NPY FCER1A BTG2 DCAF6 NDUFC2 ADCY7 AKR1B1 S100A8 CENPF TP63 ICAM1 HIC1 NGFR IL2RA ATP1B2 PTGER4 SIRPB1 PTAFR MCUB NOS1 ARHGAP25 C5orf46 SLC6A12 SEZ6L CXCL16 ITGB7 USH2A PPP1R14C CEBPB RARA DLX2 MITF SIGLEC9 IDH1 AKAP1 CST6 C3 DHCR24 EGR2 HLA-DQB2 PADI3 CDKN1A ELF3 SLC7A13 SRPX GFPT2 C5AR2 CD247 SH3TC1 ACP3 SLPI ACTBL2 CCN2 FCGR2C DIO3 CYB5A ADGRE5 TSPAN5 HLTF IL27RA SAMD11 LRRC25 SYNE3 AOAH TNFRSF4 SFRP1 NPY4R2 ITGA2B ADRB1 MT-ND4L UNC13D STIL GJA4 NPL CD55 RUNX3 EVX2 ARRDC2 CPM ARRDC5 ARHGAP15 PROZ CYSLTR1 EMILIN2 PAIP2B ZNF385D TGFB1 IL16 POLR2M ANP32E ARHGAP9 CBARP CLEC7A DLC1 CDKN3 KCNJ5 CXCL8 CHST15 ITGAL RAB3IP CEBPD CHI3L1 ALOX5AP LILRA2 GALK2 ACSL3 ZNF701 ADGRG6 PARVG ABI3BP FOLR2 GALNT6 MTOR DNAJC25 OR52N4 GLIS1 HAUS3 NFKBID ARL4C ZNF615 CCL20 DYNLT4 TRPM4 MFSD2A PDE9A HAVCR2 SELE DRC11 EGR1 IQCH BTBD19 ZNF577 SMAD3 HLA-B CD1D ATP2C1 FAM78A ADAMTSL4 SFRP4 ITPRIP ZAP70 TENM4 CYBA ACHE SGIP1 PLEKHO2 LAPTM5 KRT80 PLEKHG1 CLDN11 PFKFB3 ACADSB IGDCC4 CYBRD1 SLC2A3 RPEL1 RIPK3 SLC2A9 OR51G2 EDEM3 ECT2 SHISAL2A MSMB OR7A5 SIGLEC6 FAM3D CD93 CLIC6 DNAJB7 DOCK2 CCDC125 MMP20 CCL23 OR51L1 SLC16A3 KCNA3 OLR1 ANO1 APCDD1 ACSM1 IKZF3 ADAM2 SEMA6B TREH KRT16 TMEM220 DDIT4 ATP2A3 NWD1 SLC35G6 ADPRM TSPAN1 CCL5 PHOSPHO2 NTF4 JSRP1 KRT75 SQLE LMCD1 RSRP1 OR7C1 SLC6A6 EFNB3 IGFBP4 S100P NKX6-2 ANGPTL3 SLC16A1 RHOV FLRT2 REPS2 PDLIM1 HLA-DRA IQGAP2 SLAMF1 HLA-DPA1 CST1 BATF ZNF233 PBOV1 ISG20 RAMP2 SOCS3 F13A1 HIGD1C PIGR PZP RGS16 KLRB1 FCHO1 GOLGA7B CH25H HOMER2 RAB3IL1 TESMIN THBD PDK4 ZNF572 DDAH1 PLAUR DSCC1 CCND3 FHL5 BMP2 PDE4A TRIM22 PRIM2 CD163 SIGLEC12 TMEM125 NRXN2 MREG CCDC138 OSCAR C11orf96 DUOXA1 PRKCG LILRA5 LRRC8C CD3E GNLY ARHGAP31 PLEKHG5 APOF ASS1 CCRL2 CXCR4 SLC10A6 DNAJC10 PREX1 SGSM1 LY86 RASD1 PRSS2 ARHGAP28 CLEC10A ZNF239 SYN2 SLC2A12 LAPTM4B FRAS1 ITGB6 CYP4X1 SAMD14 HLA-DPB1 LGALS9 SLC10A1 CAPN8 PLAC8 TMEM150B ESR2 TMC8 GNL3 TUT7 TNFSF8 CIMAP1B FOSL2 CTSS PIK3R5 ZNF285 CYP4B1 SYK SERPINB4 ITGAX PIERCE1 TTC6 LPCAT4 BTLA BDH1 AKNA ADORA3 GJB5 SNCAIP HBA2 TIPARP CCR7 LRRTM4 HCLS1 HS3ST2 HEYL CSF2RA FCMR ATP1A3 KNDC1 GPAT3 NCOA7 PSG1 PIM2 CD180 CD7 KRT13 TPTE2 LARP1B MET PIK3CG MS4A4E CD1A ANXA8 ZC3H12D KRT6A NLRP6 PLEKHG4B PPM1E LILRA1 KCNJ15 SKAP1 SUV39H2 RHOB C1orf162 VWCE CRTAC1 ZNF761 TRIM46 RUNX1 IL32 UPP1 MAGED4B ITGB4 DACT2 PLD4 MGST1 KRT4 GZMK ENAM ZDHHC23 JDP2 MGAM2 UNC5A ADGRL3 XCL2 PIGH GPR160 THBS1 CD69 CHI3L2 KIAA0040 LPCAT2 SERPINB7 CD1C STAT5A S100A14 SOX17 HLA-DQB1 OR5P3 CCNJL DNAJC5B PLAAT2 FOSB CXCL17 H3C6 DCN SLC16A5 DEPDC4 TRAF3IP3 RUNX2 AMPD1 PCDH8 DLX1 TNFRSF21 FTCDNL1 SERTM1 ETV5 SCNN1B ICAM2 ECT2L PIANP HLA-DMA SRGN TYROBP CPVL OSMR C1S PRSS21 TXNL4A CLEC6A REXO5 MUC3A NCCRP1 NKX3-1 CD300LB S100A4 THY1 KLK2 DPEP3 UCP2 OTUD6B ADGRD2 ILDR1 ATAD2 SPNS3 FCGR2B TRPV6 ARHGAP22 VTCN1 ZNF404 SLC1A7 ZNF80 CERK CYGB TPSAB1 ANOS1 TMEM154 ITM2A RAB41 AREG ADAMTSL2 SLC38A4 TLR6 MFGE8 EGR3 SPINK2 GFRA1 C4A TTC21B THTPA ESR1 GK3 FAM162A ABHD10 SWT1 SHLD3 SHD CACNB1 OAF ACKR1 ST6GALNAC2 BIRC7 PAK1IP1 CTSW PLEKHA2 FBLN1 AADAT GPD1 IL10 FDCSP PIERCE2 OR52I1 LIFR UAP1 SH3BP5 GREM1 KCNN2 TUBB2B LACTB2 SASH3 HBB CXCL13 FMO5 GZMA NSG1 MEDAG SULT1C3 RAB3B GOLGA4 SP140 INSYN2B CCL28 LIPA WFDC2 DUOXA2 BOLA3 HBEGF SPON2 STMN2 CD22 MMP14 ACLY GPR137C ENDOD1 GPHRB CCL24 C11orf21 IL18 DNA2 GRAMD1B IL6 HLA-DRB1 SYNDIG1 LTB CFI LILRB3 PTH1R RUBCNL RIC8B HLA-DQA2 ABCC3 GNMT PYCARD RASAL3 C1R FAM13C STK39 BHLHE22 IFITM1 CD40LG TBXAS1 OGN NLRP1 STEAP3 DPP4 ADAMTS9 ALS2CL

Column: 41419_2020_2973_MOESM8_ESM.xlsx-Sheet1-Unnamed_5
Caption: total of 2093 differentially expressed genes (DEGs) (1440 upregulated and 653 downregulated; Supplementary Table **S2**)  Supplementary Table S2
Genes (723): TTN PDE11A TFF1 CCK BCL2A1 LSMEM2 SLAMF6 FOSL2 NIPAL3 EGF SLC2A12 MYOM2 HOXB4 CYP2C9 GADD45A TNFSF8 CASS4 CXCR1 KLK3 LY75 TNNC1 TMEM40 CUX2 C2CD4B CLCA4 TMPRSS4 CD53 STEAP2 SLA MBOAT2 KCNJ11 FBXO16 SERPINB13 DNAJC5B GLUL TRAT1 APOC1 POTEG CIROP HPSE HLA-DRA P2RX5 ARID5A RCAN3 CD69 OLFM4 CEACAM6 EGR2 RBM20 SLC7A5 KLF6 GNG4 LMAN1L ICAM1 TSC22D3 LXN CAPN13 COL6A6 BCAS1 CCL4 LCN2 KLHL38 FGFBP1 LDHAL6B PPDPFL SLC5A1 EPHX2 DPYS MYOZ2 ST8SIA6 P2RY1 KRT7 SDC1 DHRS7C ADCY1 C1orf115 CCR4 IKZF1 ADRB2 LDLRAD1 CLDN24 PRIM2 SLPI SPDEF BTG1 ID2 FOLR1 PDIA2 CA12 ORM1 CD55 NPY4R COBL SCNN1G KCNJ15 ABAT MUC4 CYP4A11 SLC15A2 RPL3L H1-3 LIF CRABP2 ZNF827 CLEC4E APOL4 BTG2 CILP2 TREM1 DKK1 CCN2 TMEM121B RIMBP3B FAM174B CREM TMEM79 CXCR4 CDKN1A OPN1SW ZFP36 ANXA8L1 LRRC9 TUBB1 SLC60A1 ZNF350 P3H2 PPP1R15A CYTIP C1orf162 TMEM255A APOLD1 SIK1 CECR2 ZNF831 SLC1A3 SCML4 MYOG KRT17 CEBPD MYL3 SPOCK1 SNX10 RHBDF2 MFSD2A MYCN ANO7 HES1 C2orf72 FCMR ANGPTL4 BEST3 ARPP21 GLRX2 RCAN1 IL20 GCH1 RTL1 RAD54L NANOGP8 IL31RA NAMPT ORM2 HK2 GEM PAK1IP1 RLN2 DUOX2 HIGD1C ASPNAT UGCG NCAPD3 PDE4B GZMK C10orf71 STC1 SP140 RIMBP3 LMOD2 RND1 NCOA7 SMPX C1orf116 SOX9 XIRP1 SH3TC1 SH2D1A POTEB3 SLC26A9 TRAM1L1 DUSP1 TRIM29 CMYA5 PEBP4 KRT16 CPO ETS1 ISG20 GPR176 TFRC ZFP36L1 SGK1 WNT3 EPHA5 GPR183 SANBR HSPA1B ADGRG3 SLC26A3 GPRC5A ICOS AFF3 RAPSN MS4A1 TRIM54 IGFBP3 ELK4 GABRG3 ZNF697 AZGP1 SLC30A4 CAVIN4 RAB27A PLEKHH1 DHCR24 KLK4 GNMT PPP1R27 TERT NPY MYO1H CD86 ARG2 TMEM132D MYOZ1 IL9R HLA-DQB2 PABPC1L2B IPCEF1 NEDD9 MED12L EMP1 TDRD5 PPP1R3C CRTAC1 ACSM1 ZFAND5 ZNF285 DEPDC1 CR2 SLC47A2 WEE1 FOS GCNT2 IL7R SLC9A2 ADAMTS9 ATP5MGL SOX17 TNFRSF21 MYH1 IRX4 FAM167A MT1A KLHL10 TIPARP SLC36A2 POPDC3 ITGB6 KLF5 LAMP3 BAG3 CACNG4 NCF1 RFPL4A KLF10 RNF152 SYT7 ZNF30 HBEGF MYL2 STEAP1 ASTN2 AGR3 EDN1 CACNG1 THBS1 CRIP3 FBXL8 SERTM1 CFTR MYF5 RFLNA OR51E1 BATF PRDM1 CD19 SLC23A1 NFKBIZ ZNF563 HCAR3 CCL3 CXCL2 JUNB DUSP10 FAM3D SPRY1 PHLDA1 CEBPB NOX1 POLN VDR EML5 KLHL31 GADD45B DPP4 PROB1 POTEF ZNF331 BLK ZAN SEC11C ADAMTS4 C11orf42 RDH11 SKIDA1 RHOH MYH7 EEF1A2 NRG4 ACOXL MSMB ZNF613 TNFRSF9 MYH3 SNAP91 PTGS2 HGD AOC1 XIRP2 PLAAT1 RECQL4 IFFO2 KLHL6 SLC25A52 ABCA13 PNKD CYP4X1 MCL1 CCR7 FPR1 MPZL2 LRRC26 PLA2G5 FHL2 MYC MYO18B S100A2 PIERCE2 SLC26A5 PIK3R5 SELE FBXO40 PROZ MYPN EDN2 SLC15A1 CX3CR1 ZNF761 CCL22 SH2D2A AHR OTOA NPR3 TNNT1 SPRR1A PDK4 CREB5 POTEM GSTA1 SPTBN2 MXD1 MAFF SLC2A3 NR4A3 KCNK1 IL1R2 CFAP69 PER2 KRT5 HLA-DQA2 SEC14L2 ANPEP NTNG2 SLCO4A1 TECRL ADAMTS1 NXPE1 GPNMB TRIB1 SCNN1B IRX6 PLA2G4D ACP3 RYR1 CCL5 ACTN2 LSP1 NWD1 CIMAP3 CLDN4 C4orf54 STAC3 WDR93 OR4Q3 RGS16 PLG APOBEC2 CYB561D1 OR52N5 SLC45A3 SERPINB3 RIPOR2 SLC45A2 SOCS3 TENM1 IL1RN ANKRD2 DUSP26 ITPRIP IL6 ANKRD1 DUSP2 CNTNAP2 MT1X ACSBG1 GP2 CMTM7 JAKMIP3 RNF122 SDR16C5 ADGRE3 AIM2 UPP1 ADPRHL1 B3GNT3 BCL6 DNAJB1 NOS2 SLC11A1 MIDN TFCP2L1 DHRS7 DYRK3 KRT6B NRAP CEMIP2 KLF9 CAMK2B ATP1B3 FOSB TBX15 GLB1L2 KRT19 CHRM1 HJV ACADL RHOB ALK ID1 BCL3 CCL4L2 CD79A PASK ATF3 RAB6D CFAP52 FCGR2A RAB3B TNFRSF13C HEATR9 KRT6A UNC80 CTLA4 MT1G LMOD3 TAMALIN HS3ST2 RHOV POTEH KLHL41 TMT1B THBD CCN1 MGAM KRT14 POTEE C9orf152 MFAP4 H1-6 CTSS TMEM154 SMAP2 PPM1H TAGAP ELOVL2 TTC39A SRGN B4GALT1 PPM1E TRIM55 EPHA2 MYOT NFIL3 DNAJC5G SLC22A3 FRMPD2 MEX3B DDIT4 CEACAM5 RWDD2A MYH7B TNS4 CD38 TMEFF2 SLC6A11 CCL18 AUNIP PDE9A POTEI KCNN2 CKM LIPA CSRNP1 KIT CD83 FAM135A C11orf96 TBX21 ALPK2 EAF2 VGLL3 FXYD5 OR52N4 KRT75 KRT13 PLK3 MYBPH PMAIP1 ROBO2 RUNX1 LAPTM5 PPIAL4A JUN PLAUR RNASE6 MUC13 PM20D2 S100P USH2A RIMS2 MYLK3 ATP12A FCRLA CD96 IRF8 CANT1 TCAP EGR1 PTGES CBX8 ZNF491 GLB1L3 MT1H ARRDC2 LRRC63 VGLL2 TNFAIP3 TNNC2 ETS2 TREH UGT2B15 JUND TMPRSS2 TRPV6 NFKBIA SLC25A25 ARRDC3 SELL NEB ERRFI1 COL26A1 MYLK2 RGS1 CHRNA2 MT1F CBS PAH ERF TCIM CD3E CST7 SNAP25 SERPINC1 MEFV IL1B PDZD9 AMACR CASQ1 SERPINB5 PDIA5 TRIM72 STK17B DUSP5 DNAJC12 SLC19A2 NR4A2 THEMIS2 OPRK1 NCOR2 SCN4A LRRC39 MYOM3 ST6GALNAC1 NKAIN1 CSRP3 NPY4R2 SORD FSD2 ELF3 AREG IER3 PI3 EFCAB12 MYH2 ACTA1 ASTL CCL20 MS4A7 RASD1 LEAP2 ITGAD DTHD1 GPR3 APOF AMPD1 FCGR3B RLN1 CCDC89 LMNA CXCL8 DEMA1 TNNI1 SLCO5A1 SYNPO2L PMEPA1 ITK CHRNA10 TDRD1 LAMC2 VMP1 TM4SF1 KLF4 KCNH6 HSPA1A RNF128 IL33R ADRB1 PTPRE MMP19 KRT36 NSG1 ITPKC MYBPC2 IMPG2 PRKG2 ELFN2 AADAT DUSP4 CLCA2 SV2B HSPA6 FCAR CA3 FOSL1 SEMA4G HLA-DMA KCNJ6 KLF2 SH3BP5 LRG1 OR51C1 NR4A1 CD74 RGCC MYBPC1 PLAAT2 CREB3L4 LHFPL6 PPIAL4H SERPINE1 C5AR1 CLDN1 CXCL17 OR51E2 CORO6 SLC10A1 SMS PTPRT PLA2G4F TNNT2 SPOCK2 SFRP1 MB BHLHE40 SPTB DEFB1 CYP4F3 MSH4 VNN2 ENO3 PLA2G2D ATP2A1 PER1
